Paper: PMC4248323
Source: Rummagene, which extracts columns of genes from supplementary tables. Genes are given as human symbols even where the study used another organism, and not in the table's order.

Column: supp_gr.180893.114_Supplemental_Tables.xlsx-Table_S6_gene_annotation_of_var-NOC2L
Caption: Supplemental Material
Genes (1963): SYT15, TPRG1L, GAS2, PAX7, SLC38A11, SERINC2, GRIN2B, PRKAR1B, NLRP4, AK5, PKIB, VAT1L, VPS53, COTL1, ADARB2, ACAP2, CRACDL, XKR6, SRSF4, IRF4, PAH, SYT14, ASIC2, NAT10, PAK5, FAM53A, MPPE1, ZNF880, ESPNL, MSI2, SLC39A12, PLCL2, TPCN2, CADM2, DTNB, HIVEP3, IMMP2L, SLCO3A1, TGFB1I1, CEP72, LRRC2, KCNAB2, GSTA3, ARHGEF10L, IFI44L, PIK3R1, EHMT1, SCG3, AKAP19, RBP1, RAPGEF4, DRD2, LAMA2, CALB2, SLC9A9, PTPN13, PCDH7, MTG1, LCT, ADCY9, GRB10, FBLN5, GSDMD, ATP9A, ZBTB20, WDR27, KIRREL3, CPEB1, TSPAN4, SGSM2, TTLL1, NCKAP1, NEK6, FAF1, AGRN, RASSF3, CCDC200, CASP7, INPP5F, MECOM, MYT1L, PSMB7, BCAS4, ALOX5, TMPRSS6, MYH13, ARHGAP26, ARMH3, DGCR8, JAM3, SLCO5A1, ATP11A, DGKB, BCAR1, L3MBTL4, CD101, ADCK1, MTHFD1L, KIF21B, CBFA2T3, FOXK2, ZNF697, DUOX1, CYP4V2, CABLES1, LYPD6B, LRPAP1, INPP4B, GALNT17, MDFIC, CAPN10, MUC5AC, KIAA0930, DNAI7, CNTNAP5, MSH3, SLC25A12, DSCAM, AGBL1, ULK1, PIP4K2A, GALNT1, CRTC3, ADAP1, DPP9, NFATC1, UNG, RASA3, GABRP, TRA, FAM135A, GNAI1, CRHR1, TMEM117, CCDC158, PCDH1, TRARG1, CALN1, ERBB2, SPG7, CCDC63, ENTPD1, MAP4, POLR1B, ASTN2, RBKS, NRAP, RSRC1, RBBP8NL, PRR5-ARHGAP8, ADAMTS17, MTA1, ZNF493, EMCN, TLN1, TANGO6, FECH, ANKMY1, HGD, SIRAL2, IRS2, UVSSA, KCNQ2, USP7, SLC6A3, PCDH17, VN1R4, ANKRD31, GALNT16, HDGFL2, NOS1, SNAP25, RAB40C, RALGAPA2, ARPP21, CHAT, ITGAE, CBLB, CLVS1, CD79B, TERT, C14orf39, INSIG2, GRIK2, PLIN1, TCF3, GABBR2, ITIH5, MCTP1, PDPR, NEGR1, GRTP1, SEC31B, NEO1, PIGQ, DISP3, CLTCL1, KCNH1, AKT1, TRDN, FYCO1, RPH3AL, VSTM2B, NAA15, CFAP299, NPR2, FADS6, HECW2, UNC80, RBMS3, SUPT3H, NALF1, MDC1, ARHGAP15, DOCK6, SEZ6L2, N4BP2L2, MCC, GPR63, NCKAP5, PPHLN1, SIGIRR, LRP1B, ZBTB44, TBCD, KIF13A, SMIM35, CDH6, RANBP3L, MREG, HIP1R, CHRNB3, GIP, GRID1, TSPAN15, ADGRB1, OS9, UMODL1, DEAF1, ASIC5, RORA, NID2, GRAMD4, PSAT1, VPS54, KCNJ6, ATP6V0A4, FAM107B, HDLBP, NRG1, LRBA, ANKS1B, FOXP2, HNRNPH3, MLPH, MUC3A, UNC93A, MAP2K6, PHACTR3, FANCA, EIF3A, ADAM12, PFKFB3, CFAP100, MBD3L3, MIER2, CPLX1, SRGAP2B, ARK2N, ZFYVE28, PSD3, ADAMTS14, CENPP, BMPR1B, PPP2R2D, MGAT5, SCN9A, TRPV2, PFKM, ASPN, COBL, PAICS, GOLGA3, ZNF71, SPRED2, SMCO1, CACNA2D4, KMT2C, MATN2, TPGS1, CNBD1, OSTF1, GNAL, ZC3H14, FOXP1, HSP90AA1, ADPGK, SLC35F4, CABIN1, CNN2, ZNF250, BAG5, MAP2K5, DLGAP1, GRM5, OCA2, POU6F1, PRR5, CAMKK1, DIP2C, FTCD, NCAPH2, PHRF1, LGR5, GATAD2B, ENTREP1, CTNNA3, ABCF1, CSMD2, HS6ST1, KCNE3, KIAA1549L, TRPC1, NXN, MYOM2, FAM228B, CRBN, SUGT1, DNAH12, ANGPTL1, SHANK3, LRP8, KICS2, ULK2, KCNN3, SYTL3, SLC8A3, CCDC183, SMARCA4, PDZD8, AP3D1, CHLSN, GALNT2, NGLY1, MRNIP, NRCAM, NCAPD2, ADGRA1, DNAH11, HPSE2, IGFN1, ABCG1, CTNNA2, CERS3, CEP104, FAT3, MAD1L1, LUZP2, TRPM5, GRM6, IDI1, ZBBX, ERBIN, PCMTD2, PPP1R9A, SEMA5A, LIPJ, ZNF844, MRGPRX1, PACRG, KCNJ3, DOT1L, RERG, GLB1L2, NIPBL, LHPP, ZDHHC14, PRKAG2, PPP6R2, PCID2, CELF4, METAP1D, HELZ, DTNA, NOSTRIN, PDZK1IP1, FREM1, MYO3A, C1QTNF8, MTUS2, ZNF544, THAP4, MPG, ZC3H4, BOK, GLIS1, POMT1, ACSS3, VWA1, JADE2, NCAPG2, AP3S1, FAM167A, SHISA6, DARS2, SHC2, CDH23, ZMYM4, ERG, ANGPTL5, ARSB, IQCJ, HLF, RALYL, CREB3L3, NRG3, RPLP2, KIAA1217, TANC1, FREM2, KIF16B, DOK5, CFTR, CPED1, UNC13D, PALD1, NTN1, TUBG1, GRIN2A, ABCA7, PPEF2, AUTS2, JAK1, DHFR, PLEKHA7, ITPK1, DPP6, ASPSCR1, RGR, DHX8, CACNA2D2, GRIK4, IL33R, PRTG, AJAP1, NPRL3, SNX29, RNF213, ELMO1, CNGB3, ARHGAP8, BLNK, SEMA5B, PRKN, KCNH7, TMEM242, IFFO2, DPEP1, CFDP1, ITPRID1, FBXO31, ANTXR2, ZFPM1, MICAL3, KIF1A, TGFA, CDKAL1, ANKLE2, PTPRN2, DPYSL3, HSF2BP, THSD7A, LAMA1, LSAMP, CNTNAP2, TMEM44, CACNB4, NPAS1, DYNC1I1, PATJ, LMX1B, COG2, EPHA3, RUNX1, RARB, SCAPER, ATP13A3, OXR1, ERP44, MAML1, SGTA, ZNF521, VIT, ITM2B, CCDC3, R3HDM1, KHDRBS2, PIK3C2B, AHI1, SNTG1, SBNO2, MRPL23, STAG1, PLEKHG4B, RAD52, FAM135B, CHST9, SCN8A, ADAMTS2, NAV1, NDUFA10, TSPAN8, SDK2, GALK2, LZIC, B4GALT5, DNAJC19, GNPTG, REDIC1, STAC, GRM4, HHAT, AGL, RNF123, STK11, ADCY2, CRYGC, AGBL3, PTPRT, BCR, PDE2A, DNM3, PIEZO2, SLC9A3, CLSTN2, FAM149A, TAOK3, ROBO1, AFAP1, LRRC34, MTUS1, ARHGAP32, WHRN, TTC34, CDH12, TXNRD2, GPRIN2, GPSM1, BTRC, ADARB1, SLCO6A1, GABRB2, SCARB1, TCERG1L, SKI, MEF2C, NPAS3, ANKRD12, FBXL17, GRK4, PRKCZ, FAM81B, PAFAH1B1, WFS1, BTBD9, CACNA1B, LRRTM4, PRKCE, ACP3, ZNF516, LPCAT1, ARID3A, DNAJC5B, CDK11A, UGT8, PALLD, CHSY1, PTDSS2, MGAM, CFAP74, GABRG3, C8orf74, PLBD1, CNTN4, ROS1, SLC2A9, RYR3, MITF, MAP6, PAM16, RAB1A, CSMD1, TMEM212, SLX9, GIGYF2, SREBF1, PIGZ, SPIRE1, ARHGAP22, HCN1, COL22A1, SPATA13, MED16, FLT4, RABL6, UBASH3A, LMO7, UNC79, MUC19, SNAP91, IGHMBP2, NACAD, THSD7B, MYO16, SLC22A2, FMO3, ESYT2, ST6GALNAC3, SLC1A4, IGF1R, HPN, GAS6, MEOX2, CYP4F3, VWF, INSL4, CAV2, CORIN, CLDN14, RBFOX3, ARHGEF26, MYO1D, PPFIA2, DNAH9, MEGF11, CNTN5, ODF2, NPFFR1, CACNA1H, MAGI2, FAM114A1, CCBE1, CCDC178, PZP, UNC5C, PNPLA3, ERBB4, ATP8B1, PPP2R2B, NREP, NFIA, FARP2, TRPM3, NEDD4L, TMEM217, TMEM74B, MDN1, PTTG1IP, GLI4, SPAST, DHRS12, EMP1, MYRFL, CPZ, DNMT1, TDRD12, MMP20, KRTAP9-1, PSMD11, POLR3H, PHACTR1, RPL23A, ALX3, GNAQ, EXOC6B, CCDC66, C8orf34, ANO1, XPR1, EMC2, TAFA5, SPATA6, TMEM178B, KCNG2, FHIT, ARRDC2, ASTN1, CIP2A, NELL1, PDE9A, RSPO2, WTAP, SETBP1, SGPP2, DNAH2, PDE5A, GPC5, ZNF160, NTRK2, CADM1, MCTP2, PROCA1, SP140, GAA, BOP1, SIGLEC7, PTPN14, MPEG1, LRRC56, PFKP, SLC10A7, ADGRL3, MEGF10, KIF26B, PRDM16, FRAS1, MMP16, CDH2, CREBBP, AGPAT2, PRPF31, ALDH3B2, ZNF469, CARS2, FRMD4A, SPRR2E, PRDM15, TDRD9, MTMR11, TMEM255B, ZNF804A, CIMAP1D, VWA3B, BMP7, SLC26A4, SLC17A1, RAB3IP, SPEF2, SMYD3, DPP7, LIMS1, RCC1, GLG1, GOLGA5, PKHD1, CREG1, MYRIP, PPARGC1A, KIF5C, NINJ2, MARK2, ADPRHL1, KCNIP1, MSMO1, TENM3, VSTM2A, EXPH5, CDH1, PADI1, CELF1, ANKRD6, RIMKLB, ZNF804B, RTN1, ABLIM1, ZNF609, FCRLB, NOL4, AGMO, PLCL1, MYO5B, ABCC4, TTN, ITGB5, KCNH5, GRIA4, TUBGCP6, BDH1, SGCZ, GALNT9, LRRFIP1, NTRK3, PLXNA4, MX2, NPNT, ENOX1, LILRA2, AVEN, HDAC3, MYH11, KCTD8, ARMH1, DCT, FAM194C, CRB2, PRUNE2, PIP5K1C, DOCK1, SLC15A2, CPQ, EXOC3, SLC19A1, TACR1, LRRC14B, TMPRSS13, PBX1, LARS2, ANKRD11, RAB20, ERAP1, MDGA2, RIOK1, SLC24A3, CIBAR1, IKZF3, ARID5B, PRPF18, SRPRB, ARB2A, MACO1, ROBO2, EXD3, DCBLD1, TCF4, TTC28, SWAP70, MEGF6, MYO19, PCOLCE, SPTB, HLCS, EPM2A, PDGFA, RNF220, SNX9, ANGPT4, DVL1, CREB5, YPEL1, CDS1, KRTAP4-1, ZNF77, RNLS, RIT2, ATG10, TRIM67, LEMD2, CHMP1A, CD300LD, AKAP12, B3GLCT, MBD5, CDH7, CDC27, MRPS27, TRIM66, PPP1R12A, BECN2, RASGRP3, RASGEF1A, TRG, TMEM131, PDE3B, KATNBL1, SNX8, TBC1D22A, BAG3, OPA1, POU2F3, MSRB3, COL4A2, CHRNA7, AHCY, ATF7IP, ZNF787, FEZF2, ARHGEF7, DUS3L, OR8U1, LRMDA, STXBP6, PARD3B, SLC8A1, CHST15, PMEPA1, PTP4A3, ALLC, PIEZO1, ASCC3, TTC21B, GPR35, RGS8, PITPNM1, KIAA0825, TRHDE, PCBP3, CALY, RAC2, GTPBP4, ACTN2, RAB11FIP3, CATSPERE, STRIP2, TCFL5, EIF3B, CNOT10, NUP210L, OTOG, ARHGAP25, ATRN, IRAK1BP1, SENP2, NCAM2, RLF, CACNA1C, GPR137B, MROH1, BAZ1A, IFRD1, TMEM132D, PDE4D, IGL, POLR3K, JAZF1, SPATC1L, DAB1, PALM2AKAP2, UPF1, PLIN4, GRIK3, NLK, NLGN1, ADAMTS18, LOC389831, FPGT-TNNI3K, CACNA2D3, CLSTN1, PDE3A, VDAC2, EFNA5, ACVR2A, SSBP3, BTBD16, PGAM5, DOCK7, RIOK3, TTLL8, AFDN, CCDC106, DOCK3, CPNE7, CRTC1, CSMD3, FAM13C, EXTL1, PRDM11, SORCS3, CCDC57, CAPSL, SLC6A18, MRM3, PINX1, CCDC148, VWA5A, IQSEC3, COG7, COL14A1, PITPNC1, DAAM2, OPCML, FAM174B, NLRC5, CAAP1, DOCK9, PAX5, TNFRSF19, STK10, CEP128, ECT2, NCALD, TSPEAR, RAP1GAP2, LCLAT1, ASXL3, HCLS1, RETREG1, IQCE, TRIO, FBXO27, LARGE1, NR4A3, STON1-GTF2A1L, PCMTD1, KCNK1, BMF, MB21D2, PRSS38, MYO7A, ULK3, KLHL1, GIT2, OLFM3, TPO, AFF3, IYD, PPIP5K2, CDH8, ADAMTS8, LOC100288966, ENOPH1, NRIP1, LRRC28, LGR6, DPPA3, TMEM120B, ZNF195, PLXNB2, SORBS2, ELAVL4, TNIP3, KLHL7, EP400, GRK1, CDC34, TUSC3, CHD5, GALNTL6, NTNG1, EPHB1, KRT79, JHY, CAMKMT, RIOK2, SOS2, DLG2, SGMS1, UTP6, VWA8, TAFA2, LMTK1, CAMSAP1, C9orf57, PDZRN4, ZNF141, AGPS, SMARCC1, CCDC150, DNAJB6, COL24A1, ERC2, NCAPD3, INSRR, MCF2L, ELP4, ZNF415, SVOPL, MEOX1, TLK1, RCAN2, RHOU, SLC15A4, EIF4G3, IGK, MED13L, NALCN, CAST, METRNL, PRICKLE1, ZC3H18, FBRSL1, PDE6A, GALNT13, TMEM232, SDK1, FAM222B, ACTR8, TEX26, KCNJ16, NAPEPLD, DCC, MACROD2, MCCC1, CRNN, MBOAT7, KIF23, SLC37A1, ACAN, ABLIM2, RASGRF2, NTRK1, APP, PDE4DIP, MUC16, OCIAD1, ADK, KLRD1, TRAK1, KIAA0232, AGTPBP1, PCDH9, OSBPL2, FARP1, KRABD1, CD163L1, PLCH2, BACE2, PDZRN3, KALRN, PLB1, TAFA1, ADCY1, CLPTM1L, LSP1, GMEB2, TNRC6C, ASAP2, TAF4, CFAP46, NAV2, CCDC83, AK2, P2RX5, PDE6B, GLI3, MEIS2, RXFP2, TUBA1C, IFNAR2, VTI1A, DNAI4, RGS7, FAM227A, TAF1A, TRAPPC12, NECAB2, FAM120B, ITGA8, PKNOX2, NMNAT2, JAK2, MYOM3, MUC4, CLCN7, ZFP14, SHISAL1, ABCB5, SGPL1, CDC42, SLC44A5, HMGA1, POLR2B, SNED1, ERN1, CSNK1G2, MXRA7, BRSK2, ISM1, ZNF407, ZNF236, GRIA1, FGGY, ANKRD13C, IDE, PCP4, RNF212, PCGF3, ELOVL6, LRCH3, C3, HTT, CCDC88C, CTDP1, ZNF212, CRTAC1, FAM169A, UNC5A, ABCC9, SLC9C1, GRM8, HIP1, TIAM1, IRX1, ST3GAL3, UNC5D, DOCK2, GRID2, GALNT6, RIPOR3, SPAM1, IREB2, CEACAM21, LRRC7, NME8, RGS5, TBC1D14, MBP, GATA4, GABRR1, SRSF12, C1orf87, CDHR1, OR9G1, GJA5, ADTRP, TMEM108, ABR, IDH2, CHD8, WDR86, GEMIN5, ASB13, RSPH1, PRAP1, ARHGEF3, SLC6A19, PARD3, SOX5, TMEM168, RBFOX1, SIPA1L2, ACOX3, SYN3, RALGPS2, DBNDD1, SORCS2, SLC17A6, ZBED4, AP2A2, PCDH18, RPS6KA2, GLB1L3, EIPR1, ARID1B, DSCAML1, NKAIN4, CARHSP1, FAM20C, KCND3, NUDT4, TRAF2, SV2C, TRPC6, DSC3, GABRB3, SNX25, FGF14, MAP7, RGS12, CHN2, DIS3L2, SLC16A7, ILDR2, PEX5, COMMD9, PID1, FSTL5, THSD4, TNR, CELF2, GALC, F13A1, TTC27, CYP24A1, PTPRS, CLPB, KDM4B, PTPRU, JAKMIP1, UQCC4, MYLK, KCNMB2, CLIC5, LCMT1, EYS, GASK1A, NOP14, CNTNAP4, SCLY, C16orf95, KIF18A, CYP4B1, SFMBT2, GNAO1, TMEM51, CFAP221, BBS9, WDFY2, TSHZ2, KBTBD11, ZNF124, CACNA1A, KIF26A, IQGAP2, NUP88, HUNK, MGAT4C, RP1L1, LRRTM3, ARAP2, ZNF385B, SART1, DUSP22, SLC17A5, LRRC70, NOC4L, GLIS3, TSPAN9, TNNI3K, LRPPRC, ENPP2, PDE11A, CDH13, ZC3H13, KCNIP4, POMGNT2, PLCH1, ABCA6, TMEM11, PRR35, TCF25, WWC2, GOLGA7, FOCAD, OPRL1, ZFAND2A, AMBRA1, SYNPR, NTSR1, EVC2, WIPI1, CFAP418, DPP10, ADAM22, ACVR1C, SF3A2, MAN1B1, SLC7A2, PLXDC2, SLC24A2, LMCD1, MAN2A2, IMPG1, CTBP2, ANO4, RNF122, XXYLT1, E2F3, VPS28, MSLN, TP53BP2, APC2, PACSIN2, AMPD3, PCNT, CARD14, CYP4F22, GTF3C4, SEZ6L, SCML4, PIGK, ARHGEF10, DIPK1B, MGAT3, TJP1, ACOX2, PTPRK, SCHIP1, CYP2C9, IPCEF1, MZT1, LHFPL3, ZNF592, NRP1, SULT4A1, ZFP41, DERL1, RGS6, KIAA1549, CIMAP1A, MTRR, RASGRP4, LIN7C, RBM4, HELZ2, RABGAP1L, CIB3, CYTH4, TNRC6B, AMZ1, MORN1, RAB12, GMPS, BLTP1, DYNC2I1, TP53I11, SLC13A3, ATG5, MRPL21, CGNL1, ZSCAN18, ODAD2, QSOX2, ZNRF3, PLD5, UBE2R2, TET1, TRPC4, KCNJ12, MICALL2, SPTBN1, ARHGEF18, PCDH15, GRIN1, PTPRG, CCSER1, GAN, NLRP3, LRRC9, SHANK2, ZNF83, FRMD3, RHOBTB2, EML4, GRM7, ZFP2, SCN11A, CYP4F12, SYNE3, ECPAS, HS3ST3A1, SCGN, LPP, DPYD, TMC1, ANKRD28, PANK4, GDPD5, DOCK4, DGKD, ZNF16, DAPP1, TLCD5, ZSWIM6, PREX1, KCNMA1, STXBP5L, CADPS2, PRMT2, MAP2, SLC35F1, RAP1A, PHPT1, CEP350, DRC4, ASZ1, CPVL, HDAC4, SLC23A2, ZC3H3, LAMA5, RASGRF1, AKAP13, NR2E1, U2AF2, FTCDNL1, COL12A1, NCOR2, VAV2, LCOR, DNAJC15, CHRNA4, RNF157, PNPLA7, SPON2, KRT73, RFX1, TJP2, FOXD1, VPS13D, SPATA6L, WRAP73, ADM2, LRFN5, GRHL3, VIPR2, ADGRB3, FASTKD2, PGBD5, OTOP3, IRF5, ADRA2C, RIMKLA, TSNARE1, TRAPPC9, EPN3, SH3BP4, TTF1, SECTM1, CTIF, SSU72, PLPPR1, BCHE, WDR70, AMPH, ERVV-2, SLC16A9, KRTAP5-5, KCNK9, RXRA, PTPN6, SEMA4D, L2HGDH, TRABD2B, DAPK1, TMEM132C, SRGN, ARHGAP17, PKP3, TP73, SCARA5, CABLES2, ANKRD33B, DAP, AGAP1, ADGRE1, RIC1, PTPRD, RAB44, SSTR1, SUDS3, SLC43A2, RYR2, CUX2, TNFSF11, USH2A, ZFPM2, B4GALNT3, TRIM58, CNST, DDR2, KDM4C, ROR1, BPIFB6, IQCJ-SCHIP1, LINGO2, ZNF618, ARHGAP39, CCNY, GABRG1, XPO6, FRMPD1, WDR7, DENND1A, INPP5A, MAP2K2, IGF2BP3, MEP1B, TDRP, MYT1, NBEA, STAT3, NME7, BAIAP2, ZNF608, NKD2, UTP25, SHISA9, FGF12, CDH4, NIBAN1, IL22, PCSK5, JRK, STK32C, ASPG, FBLN1, SLC25A13, NCAM1, LHX8, C16orf89, ADAM17, RIMBP2, KANK4, TRPM2, COL6A1, ZNF385D, HPCAL4, KLHL32, CAMTA1, QTGAL, CTNNA1, SAV1, EXOC2, PRR21, SEMA3E, CFAP61, ADGRD1, DDAH1, MAT1A, RASGRP1, GPR33, CHURC1-FNTB, FNDC3B, CARMIL1, TRD, PRKG1, MUC6, IGSF21, DECR2, SND1, XDH, CDC123, YBEY, ANKMY2, ATG2A, KLHDC4, VAV3, QRFPR, C3orf22, STK32B, FSD1, TG, ATF2, ZNF536, MARK3, MRAP, S100Z, PRB3, SEC61A2, CHST13, EPHA6, OR4C5, SLC12A7, ERICH3, CUL4A, PI4KA, SYT6, CHST11, CYP7B1, ZFAND3, CDH17, BLTP3A, LANCL1, SMOC1, COL18A1, TSPAN33, JAKMIP3, ART1, PRR7, VWC2, MAGI1, TTYH3, JPH1, EPB41L1, ZNF862, F7, KIF6, RSU1, DCDC2C, VIPR1, SKAP2, SLF2, PPL, OSTM1, CLIP2, SERGEF, CCR7, SRGAP3, TEX19, CMSS1, GLRA3, RAB40B, NKAIN3, ANKAR, DRC8, SOAT2, TRIOBP, PAQR5, RPTOR, GAD2, IL18RAP, SMOC2, SCNN1D, TECTA, ACACB, ANO10, MPP2, SYCE3, TRIM34, FRS2, COL23A1, ROPN1L, CCDC102B, IPO11, SDCCAG8, ZNF213, SRL, AK3, STIM1, OR2L13, DLGAP2, PTPRM, VWC2L, ATRNL1, TAFA4, RAB27B, TPPP, CFAP52, ANO6, AGBL4, CYBC1, HNRNPCL1, UNKL, RTTN, BANP, SORL1, XPO4, MTCL3, CCDC91, SOHLH1, AOPEP, SPRYD7, ST6GALNAC5, MAP2K3, RRBP1, PDE1C, PTPRJ, KCNB2, ZMAT4, PIK3R3, MSH4, CHRM3, FAM219A, TRPC7, WWOX, LRRC4C, DISC1, MUC2, CAB39L, BCL11B, ZBTB46, TRIM6-TRIM34, CD151, SPAG16, CLPSL1, PXDN, AHRR, AIMP1, ETFB, DYM, MAST4, SCGB1C1, EPS15, CACNA2D1, DNAJC5, TANK, TRPM4, SCAI, SYNDIG1, TBX20, POSTN, ATP9B, SPRR3, LONP2, NAALADL2, VTA1, CDK14, FCF1, SUSD4, SLIT3, EPX, DST, HOXB3, TEX29, GMDS, CTNND2, PCOLCE2, KAZN, HS3ST4, SIRT3, EML6, ATP10A, KLF12, NID1, RAB3C, CHD7, ADH1C, WDR76, GLOD4, FBN1, CSNK1D, NFU1, SLC4A10, SNCAIP, SEC62, ESR1, USP40, GHITM, CWC22, PELI2, RNF32, CA10, DHX30, STAT4, MAU2, EBF1, DOP1A, SCN5A, AKAP6, GFOD1, HCN2, FRMD4B, BEGAIN, PXDNL, TRB, DLG1, CLMN, ATP6V1B1, SFI1, PRKCQ, ENTREP2, RGS17, NOP56, NUBP1, SELENOV, PCSK2, GALNT14, ELAPOR2, SHROOM3, PBRM1, ENTPD2, MXI1, KANK1, LYPD6, ITGB8, NRXN1, FBXO17, LDLRAD4, INAVA, FAHD1, KNDC1, CDC42EP1, POU6F2, OCLN, NTM, NEBL, SV2B, GPC6, MAPKAP1, GALNT18, TNK2, NCKAP1L, PREPL, RCSD1, PRKCH, MCPH1, SULF2, PHF12, CACNA1D, STK32A, SLC22A1, GFRA1, QRICH1, B4GALT1, RNF39, SGCG, NRP2, CRYBG2, ZNF595, MRTFA, SPATA17, RIN3, SUN1, MED12L, ZFHX3, FIRRM, TRABD, NOC2L, ZNF264, COL11A1, SORCS1, NTN4, TGFBR3, TSHZ1, SLC4A8, CPNE4, IDH1, STK3, DRC11, CA6, RET, FHOD3, HDHD5, CCDC88B, UMOD, LIPH, ELP2, NOTCH1, PEBP4, XKR4, SPIRE2, IMPA1, SLIT2, GPR149, AFAP1L2, PARVB, KCNK2, MAGI3, SNTG2, PDCD6, BTBD8, SLC14A2, AGO2, UBE2E2, PRKCB, ATXN1, C12orf56, CCL15, CTBP1, CDC42BPA, QTMAN, ATP2B2, PXN, HDAC9, ETV3, CNTLN, ESRRG, AK1, OGFOD3, PIAS4, ACSF3, WSCD1, LRP6, SELENOT, BCL6B, ALK, SNX16, NELL2, NCK2, PGM5, TRIM42, WDFY4, ADCY8, FXYD3, MGMT, LDLRAD3, ARHGAP42, SH3GL3, CORO7-PAM16, ANKFN1, STARD13, STK31, PSMA1, PCSK6, UST, COL20A1, OR2B3, SLC25A21, ERICH1, FRYL, PDGFRB, MROH2B, STAB2
